Gene lists read by software from the paper's tables and supplementary files (Rummagene). Names were converted to human gene symbols, whatever the organism studied; row order is not kept.

Genes (5): IL6 IL10 IL4 IL17A IL22
Column: fimmu-13-1057181.nxml--Cytokines
Caption: suggesting the modulatory effect of cytokines on pCSCs/CSCs during the process of CRC ( **Table 1**)  Main cytokines known to modulate CRC CSCsIL-4IL-6IL-8IL-10IL-17AIL-22IL-23IL-33IFN-γ

Paper: PMC9714270
